Paper: PMC6214965
Source: Rummagene, which extracts columns of genes from supplementary tables. Genes are given as human symbols even where the study used another organism, and not in the table's order.

Column: 41598_2018_Article_34261.nxml--Group
Caption: The fusion levels and their assigned group number are listed in Table **2**  Indication of the upper and lower instrumented vertebrae (UIV, LIV) positionG1G2G3G4G5G6G7*G8*
Genes (5): BAG6, C6orf47, CLIC1, GPANK1, PRB3
